Paper: PMC8157631
Gene lists read by software from the paper's tables and supplementary files (Rummagene). Names were converted to human gene symbols, whatever the organism studied; row order is not kept.

Column: 13104_2021_5617_MOESM4_ESM.xlsx-Dataset-Unnamed_2
Caption: domain family 2 member B, dual specificity protein phosphatase 22, humanin-like 3, hipocalcin-like protein **4**  Additional file 4: Table S3. List of common proteins identified in both RS1 and NDP MALDI-TOF mass spectrometry data
Genes (22): OTULIN MRPL11 SULT1A1 LMAN2L ACTC1 ACTBL2 LSM1 DUSP22 ZNF382 COG8 STAU2 MB SAMD4A MNS1 CWC22 CCNB1 DTD2 WAPL ACTB HPCAL4 CLEC2B EIF5B
